Paper: PMC7931705
Gene lists read by software from the paper's tables and supplementary files (Rummagene). Names were converted to human gene symbols, whatever the organism studied; row order is not kept.

Column: Table_1.docx-0-Gene
Caption: detectable in both cells, with a differential expression between SiHaCIS-R and SiHaP cells ( **Supplementary Table 1**)  Click here for additional data file
Genes (5): ATP7A, GSR, GSS, ATP7B, MGST1
